Paper: PMC6646357
Source: Rummagene, which extracts columns of genes from supplementary tables. Genes are given as human symbols even where the study used another organism, and not in the table's order.

Column: 41598_2019_Article_47066.nxml--Favorable_Mitotic
Caption: were classified according to Verhaak’s subtypes, the most widely used gene expression-based classification of GBM**1**  Gene sets associated with prognosis of GBM patients (PGs)SymbolLUZP2SMAD9AKAP3IGFBP1RFXAPPOU1F1AKAP6CDHR1RESTTATDDX6SSX3ZP2F5SGCGSLC35E2TP53TG5PDZD7LIN28AAMELY
Genes (19): LITAF, SLC12A7, DCTD, LGALS8, DYNLT3, LGALS3, EFEMP2, MSN, EMP3, TFRC, CYB561, PLOD2, F3, S100A10, LRRFIP1, TRIP4, TMBIM1, OSBPL9, NOL3

Column: 41598_2019_Article_47066.nxml--Unnamed_3
Genes (20): CBR1, S100A11, ABCA1, TMF1, ANXA1, PDPN, SDF4, DNTTIP2, GSN, GPRASP1, DNAJC10, DRG2, LOXL1, FRMD4B, WDR1, CPQ, SERPINB6, KHNYN, DIRAS3, ARL4C

Column: 41598_2019_Article_47066.nxml--Unnamed_5
Genes (19): HPR, THNSL1, DACH1, CPB1, ALDH1A2, CDH9, DHRS2, HSF2BP, NDUFA13, P2RY14, MSTN, TRIM48, IL5, H4C2, TMEM100, LBP, GFRA1, MACROH2A2, DLL3

Column: 41598_2019_Article_47066.nxml--Unnamed_7
Genes (20): LUZP2, AMELY, LIN28A, SGCG, CDHR1, PDZD7, TP53TG5, IGFBP1, ZP2, AKAP3, RFXAP, SLC35E2B, F5, SSX3, SMAD9, REST, AKAP6, POU1F1, TAT, DDX6

Column: 41598_2019_47066_MOESM3_ESM.xlsx-Sheet1-Unnamed_1
Caption: and corresponding gene list were also demonstrated in Supplementary Fig. S5 and Supplementary Data **S2**  Supplementary Data S2
Genes (237): GPR146, ZSCAN5A, OTUD1, SLC39A12, IDI1, DUXA, PRKAR1B, PSMG3, ZNF837, ZNF587B, ZNF154, ADAP1, ZBTB45, MALRD1, AVL9, GPR158, NLRP11, TMEM184A, SEPHS1, SLC29A4, NXPH1, OCM, NLRP9, PRTFDC1, ZSCAN22, ZNF418, NLRP5, SPAG6, ZNF805, NUDT1, PAPOLB, ELFN1, ZNF274, NLRP8, ZSCAN5B, LENG8, ZNF530, FIZ1, BMI1, UCMA, NEBL, ZNF776, CCDC106, ZNF12, ZNF470, MINDY3, CHST12, ZDHHC4, GET4, SDK1, RPS5, IQCE, DNAAF5, UNCX, ZNF787, MTPAP, TRIM28, COL28A1, INTS1, CDC42EP5, ZNF814, ZNF134, ARHGAP21, FRMD4A, ZSCAN4, MSRB2, ZNF551, AP5Z1, CARD11, CCZ1B, THNSL1, ZNF446, COMMD3, PEG3, LAIR2, ZNF132, ZNF211, ZNF772, ZMYND11, RBAK, NLRP13, ICA1, USP29, ZNF667, MICALL2, ZNF784, ZFP28, LARP4B, ZIM3, AMZ1, C19orf18, ZEB1, ZNF671, FOXK1, ZNF71, GAD2, CAMK1D, RFPL4A, MAP3K8, ZNF865, LYZL2, USP42, ZNF773, ZNF579, ZNF550, COX19, A1BG, ZNF586, ACTB, ZNF444, GRIFIN, ZNF256, FAM220A, ZNF548, GALP, ZNF581, MZF1, EPN1, NUDT5, ZNF17, ADARB2, ZFAND2A, ZNF471, SMIM17, BEND7, C10orf67, ZNF547, KDELR2, IDI2, MIOS, DHTKD1, SUN1, LENG9, DNAJC1, PFKP, UBE2M, AURKC, ZNF8, CHLSN, UPF2, SEC61G, NLRP4, ZIM2, DAGLB, ZNF324, PDGFA, APBB1IP, MLLT10, ZNF304, ZNF606, OPTN, WIPI2, ZIK1, ARMC3, EIF3B, RPA3, C1GALT1, ZNF582, PRPF18, CDC123, U2AF2, RFPL4AL1, ZNF580, PMS2, CYTH3, ZNF135, ZSCAN1, ZNF552, ZNF419, PROSER2, EGFR, MAFK, ZNF853, ECHDC3, BRAT1, SEC61A2, RAC1, ZNF324B, SLC27A5, ZNF460, ZNF497, TTYH3, INTS15, MCM10, RADIL, PIP4K2A, ZNF835, PITRM1, CHMP2A, ZSCAN5C, VN1R1, GNA12, FAM20C, ZNF416, ZNF417, CYP2W1, MAD1L1, ZNF524, AIMP2, PTF1A, ZNF549, TUBB8, FSCN1, ANKRD61, LFNG, RSPH10B2, TNRC18, ZNF584, GRID2IP, ZSCAN18, ARHGAP12, FBXL18, GTPBP4, SNX8, ZNF587, RSPH10B, EBLN1, WDR37, ZNF329, GPER1, ZNF544, EIF2AK1, ZNF543, FKBP9, CCDC3, RNF216, ZNF583, MRM2, DIP2C, PLXDC2, CCZ1, ZNF749, SKIDA1, ZNF264, GLCCI1, PHYH, ENKUR
